Paper: PMC12366655
Gene lists read by software from the paper's tables and supplementary files (Rummagene). Names were converted to human gene symbols, whatever the organism studied; row order is not kept.

Column: mmc3.xlsx-Supp_Table_2-Unnamed_4; mmc3.xlsx-Supp_Table_2-Unnamed_5
Genes (121): ADGRG1, ANPEP, B3GAT1, BTLA, C5AR1, CCR4, CCR5, CCR6, CD101, CD14, CD163, CD19, CD1C, CD1D, CD2, CD22, CD226, CD24, CD244, CD27, CD274, CD28, CD33, CD36, CD38, CD3D, CD4, CD40, CD40LG, CD44, CD47, CD48, CD5, CD52, CD58, CD69, CD7, CD79B, CD81, CD82, CD83, CD86, CD8A, CD99, CLEC12A, CLEC4C, CR1, CR2, CTLA4, CX3CR1, CXCR3, CXCR5, DPP4, ENG, ENTPD1, FAS, FCER1A, FCER2, FCGR1A, FCGR2A, FCGR3A, GGT1, GP1BB, HLA-A, HLA-DRA, HLA-E, ICAM1, ICOS, IFNGR1, IL2RA, IL2RB, IL3RA, IL4R, IL7R, ITGA1, ITGA2, ITGA2B, ITGA4, ITGA6, ITGAE, ITGAL, ITGAM, ITGAX, ITGB1, ITGB2, ITGB7, KIR2DL1, KIR2DL3, KIR3DL1, KLRB1, KLRD1, KLRG1, KLRK1, LAG3, LAMP1, LILRB1, MCAM, MS4A1, NCAM1, NCR1, NECTIN2, NT5E, OLR1, PDCD1, PECAM1, PTPRC, PVR, SELL, SELP, SIGLEC1, SIGLEC7, SLAMF6, SLAMF7, TFRC, THBD, TIGIT, TNFRSF13B, TNFRSF13C, TNFRSF14, TNFRSF4, TNFRSF9

Column: mmc5.xlsx-Supp_Table_4-Unnamed_3
Genes (1016): A1BG, AAK1, AARS1, ABCB8, ABCG1, ABHD17B, ABI3, ABRACL, ACAT1, ACAT2, ACOT2, ACP2, ACSL1, ACSL4, ACSM3, ACTA2, ACTL10, ACTL6A, ACTN1, ADAT3, ADCY9, ADGRE2, ADGRE3, ADM, ADORA2A, ADRB2, ADSL, AEBP1, AFDN, AGAP1, AGGF1, AGMAT, AGRN, AGTRAP, AIFM1, AIMP2, AKR1C3, ALAS1, ALDH2, ALG1, ALOX5AP, AMN, ANKRD55, ANXA2, AOAH, APOBEC3F, APOL2, APOL6, AREG, ARHGAP24, ARID5A, ARID5B, ARL3, ARL4A, ARL4C, ARPC5L, ARV1, ASCL2, ASF1A, ASNS, ATF3, ATG2A, ATP10D, ATP2B1, ATP5MC1, AZI2, B3GNT7, B3GNT8, B4GALT4, BARD1, BATF, BBC3, BCL2, BCL2A1, BCL2L1, BCL2L11, BCL3, BCL6, BCL7C, BEX2, BEX3, BEX4, BFSP2, BHLHE40, BID, BOLA2-SMG1P6, BOLA3, BORCS5, BRD1, BST2, BTG1, BTG2, BTG3, BTLA, C12orf75, C1GALT1C1, C1QB, C1QBP, C1QC, C1orf21, C3AR1, CAMK2N1, CASK, CASP1, CASTOR2, CAVIN3, CBR1, CBX4, CBX7, CCDC22, CCDC47, CCL4L2, CCL5, CCR1, CCR2, CCR5, CCR6, CCT5, CD14, CD160, CD180, CD248, CD27, CD302, CD38, CD52, CD55, CD69, CD79B, CD83, CD8B, CD99, CDC42EP3, CDK4, CDKN1A, CDKN1C, CEMIP2, CES1, CETN3, CFAP20, CFD, CFDP1, CFL2, CHAC1, CHCHD1, CHCHD7, CHMP1B, CHMP3, CHMP5, CHN2, CIMAP1B, CIRBP, CISD1, CISH, CITED2, CITED4, CKS1B, CLCF1, CLEC11A, CLEC12A, CLEC2D, CLEC5A, CLK4, CLPB, CLU, CMC1, CMKLR1, CMPK2, CNIH4, CNOT6L, CNP, COA6, COL4A3, COL6A1, COPB2, COPG1, COQ5, CORO1C, COX5A, CPNE5, CRCP, CREG1, CREM, CRIP1, CSRNP1, CST7, CSTA, CTPS1, CTSF, CTSZ, CTU2, CUL1, CX3CR1, CXCL16, CXCL8, CXCR2, CXCR3, CXCR4, CXCR5, CXXC5, CYB5A, CYP2S1, DAAM1, DAPK1, DAXX, DBNDD2, DCUN1D5, DDIT3, DDX1, DDX21, DDX60, DDX60L, DEF6, DENND2D, DERL1, DERL3, DHCR24, DHRS11, DHRS9, DHX58, DLK2, DMKN, DNAJC16, DNTTIP1, DOCK5, DPAGT1, DPEP2, DTX3L, DUSP1, DUSP10, DUSP2, DUSP4, DUSP5, DUSP8, DYNC1I2, DYNLL1, DYSF, EBP, ECH1, EDDM13, EEF1B2, EFHD2, EGLN2, EGR1, EIF1AD, EIF2AK2, EIF2S1, EIF3L, ELL2, ENC1, ENO3, ENPP4, EOMES, EPOR, EPRS1, EPSTI1, ERICH3, ERLIN1, ERN1, ETV3, ETV7, EVA1B, EXOSC4, EXOSC6, EZR, F2R, F5, FAM110A, FAM177A1, FAM184A, FAM241A, FARSA, FARSB, FASLG, FBXO6, FCER1G, FCGR1A, FCGR3A, FCGRT, FCHO2, FCN1, FCRL5, FCRLA, FDPS, FGFBP2, FGFRL1, FGR, FKBP4, FKBP5, FMC1, FOS, FOSB, FOSL2, FOXO1, FPR1, FPR2, FTH1, FUOM, FXYD1, G0S2, GAB3, GABARAPL1, GADD45A, GADD45B, GADD45G, GALK1, GALNT3, GAS7, GASK1B, GBA1, GBP1, GBP5, GCA, GDPD5, GFOD1, GIMAP1, GIMAP4, GIMAP5, GIMAP7, GKAP1, GLIPR1, GLRX, GLUL, GNAO1, GNAQ, GNLY, GNPDA1, GOLGA8A, GOT2, GPA33, GPD2, GPR171, GPR174, GPR183, GPR25, GPR35, GRN, GTF2IRD2, GYPC, GZF1, GZMH, GZMK, H1-1, H1-3, H2AC16, H2AC19, H2AC6, H2AC8, H2AJ, H2BC12, H2BC9, H3C11, H4C4, HACD3, HAVCR2, HAX1, HBEGF, HDIP1, HECA, HELZ2, HERC5, HERC6, HERPUD1, HEXIM1, HGSNAT, HHEX, HIC2, HIF1A, HIP1, HKDC1, HLA-DPB1, HLA-DQA2, HMBS, HMCES, HMGB2, HOOK2, HPS6, HS3ST1, HS3ST3B1, HSPA5, HVCN1, ICA1, ICAM4, ID3, IDH1, IDH3A, IDI1, IER2, IER3, IER5, IER5L, IFI16, IFI27, IFI27L1, IFI35, IFI44, IFI44L, IFI6, IFIH1, IFIT1, IFIT2, IFIT3, IFIT5, IFITM1, IFITM3, IFNG, IFNGR1, IFT122, IL10RA, IL10RB, IL18RAP, IL23A, ILK, INSIG1, IPCEF1, IRF1, IRF2BP2, IRF2BPL, IRF7, IRF8, IRS2, ISCA2, ISG15, ISG20, ISOC1, ISYNA1, ITGA6, ITGAL, ITGAM, ITGB7, ITPKB, ITPRIP, JAZF1, JPH4, JPT1, JUN, JUNB, JUND, KANK1, KANSL2, KCNE1, KCNMB4, KCNQ5, KCTD9, KDM5B, KDM6B, KDSR, KIAA0040, KIF20B, KLF12, KLF6, KLRB1, KLRD1, KRT2, LAG3, LAGE3, LAMP5, LAP3, LARGE2, LATS2, LCLAT1, LDLR, LDLRAD4, LEKR1, LFNG, LGALS1, LGALS3, LGALS3BP, LGALS9, LILRB4, LMNA, LMNB1, LPAR6, LRMDA, LRRC26, LRWD1, LY6E, LYAR, LYL1, LYN, LYRM9, LYSMD2, LYST, LYZ, MAFB, MAFF, MAGED1, MAGEF1, MAGOHB, MAN2B1, MANEA, MAP3K7CL, MAP3K8, MAPK7, MAPKAPK2, MATK, MBD2, MCEMP1, MCM8, MED18, MED9, MEOX1, MESD, METRNL, METTL2B, MGAT1, MGAT4A, MGAT5, MGME1, MIDEAS, MIDN, MKI67, MLF1, MLKL, MMD, MOAP1, MPDU1, MRM1, MRPL10, MRPL14, MRPL15, MRPL23, MRPL27, MRPL35, MRPL36, MRPL4, MRPL50, MRPL58, MRPS14, MRPS18A, MRPS18C, MRPS33, MRPS6, MRTO4, MS4A4A, MSANTD3, MSC, MSL2, MSRB2, MT-ATP6, MT-ATP8, MT-CO1, MT-CO2, MT-CO3, MT-CYB, MT-ND1, MT-ND2, MT-ND3, MT-ND4, MT-ND4L, MT-ND5, MT-ND6, MT1E, MT1F, MT1X, MT2A, MTFP1, MTHFD1, MTM1, MTURN, MTX1, MVB12B, MX1, MX2, MXD1, MXI1, MXRA7, MYBL1, MYC, MYCBP, MYL6B, NAB2, NAGK, NAIP, NAMPT, NASP, NBL1, NCAM1, NCAPD2, NCLN, NCOA7, NDUFA8, NDUFAB1, NDUFAF3, NDUFS3, NDUFS6, NELL2, NEU1, NEXN, NFATC1, NFIC, NFKB1, NFKBIA, NFKBID, NFKBIZ, NIBAN1, NIF3L1, NINJ1, NIPSNAP3A, NIT1, NKG7, NLRC4, NME1, NMI, NOCT, NOP53, NR1D1, NR1D2, NR2F6, NR3C1, NR4A1, NR4A2, NR4A3, NRG1, NRG2, NRROS, NSUN7, NTNG2, NUDT15, NUDT2, NUDT5, NUP43, NXT1, OAS1, OAS2, OAS3, OASL, OGFRL1, OPN3, OPTN, ORAI3, OSBPL3, OSBPL7, OTOF, PACS1, PADI4, PALM2AKAP2, PAM, PARD6G, PARP10, PARP12, PARP14, PARP9, PDE4A, PDE4B, PDE4D, PDE9A, PDGFD, PDHA1, PDIA4, PDLIM7, PDZD11, PDZD4, PDZD8, PECAM1, PER1, PFDN6, PFKFB3, PFKP, PHF1, PHF11, PHF23, PHGDH, PHLDA1, PHLDA2, PHLDA3, PHLDB2, PID1, PIK3IP1, PIK3R1, PIM1, PIM3, PLAC8, PLAUR, PLBD1, PLCH2, PLD4, PLEK, PLEKHA5, PLEKHO1, PLEKHO2, PLK2, PLK3, PLSCR1, PLXDC1, PLXND1, PMAIP1, PNOC, PNP, PNPT1, PNRC1, POLE3, POU2AF1, PPDPF, PPFIBP2, PPIF, PPIL1, PPM1K, PPP1R15A, PPP1R16B, PRDM1, PRDM4, PRDM8, PRDX3, PREB, PRF1, PRKAR1B, PRKCD, PRMT2IP, PRMT5, PROK2, PRR7, PSMA5, PSMB2, PSMB5, PSMC4, PSMD1, PSMD12, PTGER4, PTGES, PTGS2, PTMS, PTPN6, PTPRN2, PTRH2, PVRIG, PXDC1, PYCR2, PYROXD2, QSOX2, QTMAN, RAB11FIP4, RAB11FIP5, RAB13, RAB20, RAB33A, RAB34, RAB39A, RADX, RALGDS, RBM34, RBM5, RCAN3, RCC1, REL, RELL1, REXO2, RFTN1, RGCC, RGS1, RGS2, RHOC, RHOF, RIGI, RNASE2, RNASE6, RNASEH2C, RNF125, RNF145, RNF146, RNF19A, RNMT, ROMO1, RPL10, RPL3, RPL34, RPL36A, RPL37, RPL37A, RPL39, RPS10, RPS17, RPS21, RPS27, RPS27L, RPS28, RPS3A, RPS5, RRN3, RRP1, RRP12, RRP36, RRP7A, RSAD2, RTP4, RUBCNL, RUFY4, RUNX3, S100A11, S100A8, S100A9, S1PR5, SAMD9, SAMD9L, SAMHD1, SAMSN1, SBDS, SC5D, SCO2, SDCBP, SDHD, SEC14L2, SEC23B, SELENON, SELL, SEMA6B, SERPINA1, SERPING1, SERTAD1, SERTAD2, SERTAD3, SESN3, SETD7, SFT2D1, SH2B2, SH2B3, SH2D3C, SIGLEC1, SIPA1L3, SIRAL1, SIRPD, SIT1, SKIL, SLAMF7, SLAMF8, SLC1A4, SLC1A5, SLC22A5, SLC25A11, SLC25A20, SLC25A24, SLC2A3, SLC33A2, SLC36A4, SLC39A8, SLC4A4, SLC67A1, SLC7A5, SLFN5, SLX9, SMAD7, SMARCB1, SMC1A, SMC2, SMC6, SMCO4, SMDT1, SMOC1, SNAI3, SNED1, SNN, SNRK, SOCS2, SOCS3, SP100, SP110, SPATC1L, SPATS2L, SPDL1, SPOCK2, SPSB1, SPSB2, SQOR, SRGN, SRRT, ST6GALNAC3, ST8SIA6, STARD10, STAT1, STAT2, STEAP4, STK32C, STMN1, STRADB, STX11, STYXL1, SULT1B1, SUPV3L1, SUSD3, SYAP1, SYT17, SYTL3, TAMALIN, TAP1, TARS1, TARS3, TBC1D2, TBC1D4, TBL3, TBXA2R, TCF4, TCF7, TCF7L2, TCN2, TENT5A, TESC, TESPA1, TFB1M, TFRC, TGFBR3, TGFBR3L, THEMIS2, TIFA, TIGIT, TIMM8A, TIPARP, TIPE2, TLE1, TLR7, TMA16, TMCC3, TMEM102, TMEM123, TMEM140, TMEM150B, TMEM156, TMEM163, TMEM167A, TMEM204, TMEM223, TMEM250, TMEM35B, TMEM60, TMIGD2, TMPO, TMT1B, TMX2, TNF, TNFAIP3, TNFRSF12A, TNFRSF1A, TNFRSF4, TNFSF10, TNFSF13B, TNFSF9, TOMM7, TOP1, TOX, TPM2, TPRG1, TRAFD1, TRANK1, TRAPPC4, TRAT1, TREM1, TRIB3, TRIM22, TRIM25, TRIM35, TRIM5, TRIP6, TRMO, TSC22D3, TSGA10, TSNARE1, TSPAN4, TSPAN5, TSPYL1, TSPYL2, TTC38, TUBB2A, TUBB6, TXNDC15, TYMP, UBASH3A, UBASH3B, UBE2L6, UCHL5, UCP2, UGP2, UQCC2, USP18, USP36, UTF1, VBP1, VCAN, VCPKMT, VEGFA, VPS37B, WARS1, WDR86, WHRN, WNT7A, XAF1, YES1, YPEL5, YWHAH, ZBP1, ZBTB18, ZBTB21, ZBTB7B, ZDBF2, ZDHHC1, ZDHHC12, ZEB2, ZFAT, ZFP36, ZFP36L2, ZMAT1, ZNF10, ZNF101, ZNF14, ZNF169, ZNF253, ZNF331, ZNF365, ZNF487, ZNF503, ZNF571, ZNF578, ZNF581, ZNF593, ZNF600, ZNF649, ZNF683, ZNF749

Column: mmc8.xlsx-Supp_Table_7-Unnamed_3
Genes (166): ADA, ADAM8, ADARB1, ADM, AGFG1, ALDH1A1, ALDH2, ALOX5AP, AP1S2, APOBEC3B, APOBEC3H, AREG, ARHGAP18, ASPH, ASPM, BEX5, BHLHE40, C11orf21, C1QB, CAMK1, CBFA2T3, CCR1, CD163, CD37, CD83, CHST7, CIITA, CLU, CNIH4, COXFA4L3, CR1, CTSD, CXCL16, CYBB, CYSTM1, DHCR24, DUSP2, DUSP4, DUSP6, DYSF, ECHDC3, ELL2, EMILIN2, ENHO, EPB41L2, ETV3, EVL, F5, FAM110A, FBXO6, FCER1A, FCGRT, FHL3, FKBP5, FPR2, FRMD3, GAMT, GLUL, GNLY, GZMK, H2AC13, H3C8, HLA-DPA1, HLA-DPB1, HLA-DQA1, HLA-DRA, HLA-DRB1, HMGB2, HP, HPGD, HTRA1, HYPK, IDH1, IER2, IFI6, IFIT3, IFITM1, IGFBP7, IL1R2, JUNB, KANK1, KCNE1, KLF9, LAMP5, LHPP, LILRB4, LST1, LTB, MALT1, MAP2K1, MARCKS, MARCKSL1, MCEMP1, ME1, MFGE8, MPO, MT-ND2, NELL2, NEURL1, NFE2L3, NKG7, NR1D2, NR4A1, PARP9, PILRA, PIM1, PLAC8, PLBD1, PLK1, PPP1R15A, PRCP, PTCRA, PTP4A3, PTTG1, RAB13, RASA4, RASAL3, REL, RETN, RHOF, RNASE2, RNF213, ROGDI, RRBP1, RUNX2, RUNX3, S100A12, S100A8, S100A9, S100P, SAMD8, SCARF1, SCN1B, SERPINB1, SETBP1, SGMS2, SH2D1B, SHD, SIGLEC11, SLC39A8, SLC75A1, SMIM3, SNED1, SNN, SYTL1, TAGAP, THBS1, TMT1B, TNF, TNFRSF12A, TNFSF13B, TP53I11, TP53INP1, TPST1, TRMT6, TSC22D3, UCP2, UNC119, VCAN, VNN1, WASF1, ZC3HAV1, ZDHHC1, ZFP36L1, ZNF273, ZNF703

Column: mmc12.xlsx-Supp_Table_11-Table_S11_Differentially_expressed_genes_from_scVI_model_for_broad_cell_compartments_related_to_STAR_Methods
Genes (523): ABCB10, ABCF2, ABHD17A, ABHD17C, ACBD3, ADCK2, ADCY2, ADNP, ADNP2, ADO, AEBP2, AFDN, AGFG1, AGPAT3, AKT1, ALYREF, AMFR, ANKRD16, ANKRD9, ANKS6, AQP9, ARHGEF18, ARIH1, ARL8A, ARMH4, ASGR2, ASPHD2, ATMIN, ATP13A3, ATXN7, AVEN, B3GALT6, BCL3, BCL7C, BHLHA15, BMP8B, BOD1, BRD4, BRD7, BRI3, BTBD2, BTBD6, C11orf68, C11orf96, C17orf67, C1orf122, C2CD2L, C8orf82, C9orf40, CABLES2, CAMSAP3, CAPN15, CAPNS1, CARS2, CASD1, CASK, CASTOR2, CBX4, CCDC38, CCDC61, CCDC62, CCDC71L, CCDC9, CCDC92, CCNQ, CCNY, CCNYL1, CD14, CD81, CDC34, CDK2AP1, CDR2, CDV3, CDYL, CEBPB, CHKA, CHPT1, CHST14, CIB2, CITED4, CIZ1, CLEC2L, CLEC4E, CLEC7A, CLPTM1L, CNNM3, CNOT11, COL6A3, COPRS, COPZ2, CSNK1E, CSNK1G2, CSNK2A2, CSTA, CTBP1, CTDNEP1, CTSZ, CTU1, CTXN2, CUL3, DAZAP1, DBP, DDX51, DGAT1, DHRS11, DIABLO, DMWD, DNAJC21, DNLZ, DPY19L1, DRD4, DUS1L, DUSP5, DVL3, DYNLL2, E2F4, E2F5, ECI1, EEF1G, EEIG2, EFHD2, EGLN1, EHBP1L1, EID2, EIF3B, EIF4E3, EMG1, ENAM, ENDOG, ENKD1, ENO3, ENTR1, ERO1A, ESYT2, ETS1, ETV6, EVA1B, EVI5L, EXOSC6, FAF1, FAM117A, FAM171A2, FAM220A, FAM241A, FAM76B, FAM89A, FAM89B, FANCE, FARP1, FBRSL1, FBXL14, FBXL17, FBXL6, FBXO33, FBXO45, FBXO46, FBXW4, FCGR1A, FCN1, FNDC10, FOXK1, FOXK2, FPR1, FPR2, FRAT1, FRAT2, FRS3, FURIN, FXR2, GALNT12, GALR3, GAN, GAS2, GGT1, GIT1, GKAP1, GLCCI1, GLRX5, GLS, GNA12, GNA13, GNAI2, GNAS, GNB1, GOLGA8O, GPR85, GPS2, GRK2, GSK3A, GSPT1, GSR, GTF2H4, GTPBP6, HABP4, HCN2, HDGF, HEBP2, HES4, HIC2, HIGD1A, HMCES, HNRNPD, HNRNPL, HP, HRAS, HTD2, IER5L, IFFO2, IFT54, IL1RN, INAFM2, INPP5A, IRAK1, IRF2BP1, IRX5, ITPKC, JAKMIP1, JDP2, JMJD8, JMY, JUND, KCMF1, KCTD2, KHDRBS1, KHDRBS3, KIAA2013, KLF13, KLF16, KLF9, KLHL17, KLHL2, KLRK1, KMT2B, KMT5A, KTI12, LARP4B, LDB1, LFNG, LHFPL5, LMNTD2, LMO2, LRFN3, LRFN4, LSM14B, LYL1, LYZ, MALT1, MAML1, MANEAL, MAP2K2, MAP3K3, MAP4K3, MAPK11, MAPK3, MAPK9, MAPKAPK2, MARCO, MARK4, MBD2, MBD3, MBLAC1, MCEMP1, MDFIC, METRN, METRNL, MEX3C, MFSD12, MGAT4B, MGST1, MICALL1, MKKS, MKNK2, MMP24, MNDA, MOGS, MOSMO, MPND, MRGBP, MTMR1, MTURN, MXD4, MXRA7, MYCN, MZT2B, N4BP1, NACA2, NADK2, NAGLU, NANOS1, NAT14, NELFB, NENF, NFIL3, NPLOC4, NR1D2, NRARP, NRBP2, NSMCE3, NSMF, NT5M, NTNG2, NUDT3, OSBP, OSGIN2, OTUD5, OTULIN, PABPN1, PACS1, PACS2, PAQR3, PARD6G, PAXBP1, PBX2, PCBP1, PDCD7, PDXP, PEBP4, PELI3, PGAM5, PGP, PHC2, PHF10, PINK1, PIP4K2A, PITPNA, PKD1, PLBD1, PLCL2, PLEKHA3, PLEKHM2, PLEKHO1, PLGLB2, POU3F1, PPP1R13B, PPP1R14B, PPP1R35, PPP1R3F, PPP2R2D, PRKACA, PRKAR2B, PROSER2, PRR36, PRRG3, PSD, PTEN, PTP4A1, PTP4A2, PURB, QKI, R3HDM2, RAB11FIP3, RAB15, RAB21, RAB22A, RABL6, RAD51, RANBP9, RAP2A, RAPGEF2, RBM15B, RBM38, RCAN1, REXO1, RFNG, RHEX, RILPL1, RNASE2, RNF103, RNF169, RNF187, RNF215, RNF220, RPS10-NUDT3, RRAGD, RRAS, RRP36, RYK, S100A12, S100A8, S100A9, SAP30, SAP30L, SARNP, SAV1, SCO2, SERPINA1, SET, SFT2D3, SH2B2, SH3GLB2, SHB, SHC2, SIAH2, SIGLEC5, SIK3, SIRT1, SLAIN1, SLC15A4, SLC25A23, SLC25A28, SLC2A4RG, SLC35D2, SLC35E1, SLC45A4, SMAD4, SMAP2, SMARCD2, SMURF1, SNF8, SNTA1, SNTB2, SNX24, SOX12, SPEG, SPINDOC, SPIRE1, SPPL3, SRF, SRM, SRRD, SRRM2, SRSF9, SRXN1, SSBP4, STK11, STK24, STK39, STRN4, SUZ12, SYNC, TADA2B, TAF10, TAPT1, TATDN2, TBC1D10B, TCEA2, TCF3, TCFL5, TERF2, TESK1, TFDP1, TGFB1, THAP11, THAP12, THAP2, TIGD5, TIMP2, TM9SF3, TMCC1, TMEM158, TMEM203, TMEM238, TMEM250, TMEM259, TMEM268, TMEM65, TNFAIP6, TPBGL, TPGS1, TPRG1L, TRAK1, TRAPPC10, TREM1, TRIM28, TRIM34, TRNP1, TRPC1, TSPAN33, TSR3, TTC9, TTLL11, TUSC1, TXNDC5, TXNL4A, UBAC1, UBALD2, UBE2H, UBE2M, UBE2S, UBE3C, UBTD2, ULK1, UQCRHL, URI1, USP12, USP25, USP6, UTF1, VCAN, VEGFB, VPS37D, WRNIP1, WSB2, XKR6, YBX3, YPEL3, YRDC, YTHDF1, ZBED3, ZBTB12, ZBTB22, ZCCHC2, ZCCHC3, ZCWPW2, ZDHHC18, ZDHHC2, ZDHHC8, ZFPM1, ZMYND19, ZNF12, ZNF513, ZNF547, ZNF579, ZNF598, ZNF639, ZNF777, ZNF787, ZNRF1, ZNRF2, ZNRF3, ZSWIM5, ZSWIM6, ZXDC
